Source: Rummagene, which extracts columns of genes from supplementary tables. Genes are given as human symbols even where the study used another organism, and not in the table's order.

Genes (9): POLD3, RAD18, FEN1, GAPDH, ADAR, ACTB, RFC5, POLE2, RAD51
Column: 13402_2024_1012_MOESM1_ESM.docx-0-Gene

Paper: PMC11996937
